Source: Rummagene, which extracts columns of genes from supplementary tables. Genes are given as human symbols even where the study used another organism, and not in the table's order.

Genes (4): CCL11, CCL24, CP, PLG
Column: biomedicines-10-00293.nxml--Proteins
Caption: the approved biologicals on gene/protein expression. A summary of main outcomes is shown in **Table 4**  Summary of potential biomarkers of response to treatment. All molecules/pathways are upregulated upon treatment unless otherwise indicated (↓)plasminα-1antitrypsinplasminogenα-2 macroglobulinceruloplasmineotaxin-1eotaxin-2

Paper: PMC8869456
